Paper: PMC12876965
Source: Rummagene, which extracts columns of genes from supplementary tables. Genes are given as human symbols even where the study used another organism, and not in the table's order.

Column: 41467_2026_68737_MOESM8_ESM.csv--mRNA
Genes (1298): ABCA1 ABCA9 ABCB9 ABHD14B ABHD17B ABI3BP ABRACL ACACB ACAP3 ACER2 ACER3 ACSL1 ACSL4 ACTB ACTR3 ACVR1 ACVR2A ADAMTS5 ADCY6 ADCY9 ADCYAP1R1 ADD2 ADD3 ADRB2 AEN AFAP1L2 AFF3 AFF4 AGO3 AHNAK AHR AKAP11 AKAP12 AKAP9 AKT3 ALCAM ALPL ALS2 AMD1 AMOT AMOTL2 ANGPT2 ANK3 ANKIB1 ANKRD11 ANKRD33B ANKRD52 ANKRD9 ANO6 ANXA2 AP1G1 AP1S1 AP1S2 AP2B1 AP3D1 AP3S1 APBB2 APC ARAP2 ARF5 ARFGEF2 ARHGAP18 ARHGAP21 ARHGAP24 ARHGAP26 ARHGAP28 ARHGAP29 ARHGAP32 ARHGAP5 ARHGEF10 ARHGEF11 ARHGEF12 ARHGEF18 ARHGEF28 ARHGEF3 ARHGEF37 ARID4B ARL10 ARL2 ARL4C ARPC1A ARPC4 ARPP21 ARRDC3 ATG14 ATG3 ATM ATOSA ATP11C ATP1B1 ATP2B4 ATP5MC2 ATP6AP2 ATP6V0B ATP7A ATP8B4 ATRN ATRX ATXN2 AXIN2 B3GAT2 B3GNT7 B4GALNT1 B4GALT6 BACH1 BACH2 BAIAP2L1 BAK1 BAMBI BAZ2A BAZ2B BBIP1 BCAM BCL11B BCL2 BCL2L2 BCL3 BCL7A BCL7C BCL9 BDNF BDP1 BEND3 BHLHE41 BICC1 BICD1 BIRC6 BLCAP BLOC1S2 BLTP3B BMAL1 BMP2K BMPR2 BOLA3 BRI3 BRK1 BRPF1 BRWD3 BTAF1 BTBD3 BTF3 BTG2 C1QTNF6 C2CD2 CACNA1E CALCRL CAMK4 CAMSAP2 CAPRIN2 CASK CASP2 CAV2 CBL CBX3 CBX5 CCDC171 CCDC88A CCM2 CCM2L CCND1 CCND3 CCNJ CCP110 CCR7 CCSAP CD247 CD28 CD2AP CD320 CD69 CD72 CD84 CDC14A CDC25A CDC42BPA CDC42BPB CDC42BPG CDK14 CDK19 CDK4 CDO1 CDS1 CEBPA CEBPB CECR2 CELF2 CELSR1 CELSR2 CEP128 CEP135 CEP170 CEP350 CEP41 CEP85L CEP97 CEPT1 CERKL CERS2 CERS6 CERT1 CHCHD4 CHD2 CHD4 CHD8 CHD9 CHFR CHIC1 CHMP6 CHST1 CHST11 CHSY1 CHURC1 CIAPIN1 CITED2 CKB CLCF1 CLCN6 CLIC4 CLIC5 CLIP1 CLK2 CLOCK CLSPN CLTA CLTC CMPK1 CNIH1 CNST COBLL1 COL13A1 COL1A1 COMMD2 COQ10B CORO2B COX20 COX4I1 COX7C COXFA4 CPD CPEB3 CPEB4 CPED1 CREM CRIM1 CRLF3 CROT CRYBG3 CSF1 CSK CSNK1G1 CSRNP2 CTDSPL CTDSPL2 CTIF CTLA4 CTNNA1 CTNNBIP1 CTSA CTTNBP2NL CX3CL1 CXCR4 CYP1B1 CYRIB CYTH3 DAPK1 DBT DCAF15 DCBLD1 DCLK1 DCP2 DCUN1D4 DDAH1 DDX11 DDX17 DDX19B DDX3X DENND2C DEPTOR DERL2 DGCR8 DGKE DGKH DGKQ DHX40 DIAPH2 DIP2C DLC1 DLG4 DMPK DMXL1 DNAJB9 DNAJC13 DNAJC16 DNAJC3 DNM3 DOCK1 DOCK4 DOCK9 DOK4 DOK6 DPP8 DPY19L3 DPY19L4 DSEL DUSP10 DUSP2 DYNC1I2 E2F1 E2F2 E2F7 EBF3 ECHDC1 EDNRB EEA1 EFNA4 EFNB1 EFNB2 EGFR EGLN3 EGR1 EGR2 EGR3 EHD4 EHF EIF4E3 EIF4EBP1 EIF5A2 ELF1 ELK4 ELMOD3 ELOF1 ELOVL1 EMC4 EML5 ENC1 ENHO EPAS1 EPB41 EPB41L2 EPB41L4B EPC2 EPHA4 EPHB3 ERC1 ERG ERLIN2 ERMP1 ERO1B ERRFI1 ETS1 EXPH5 EXT1 EZH1 FAHD2A FAM117A FAM135A FAM13A FAM13C FAM171A1 FAM171A2 FAM199X FAM43A FAM53B FAM53C FAM81A FAT4 FBXL18 FBXO10 FBXO30 FBXO32 FCHO2 FGD4 FGF10 FHL1 FIGN FILIP1L FKBP1A FKBP5 FLOT1 FLRT3 FLT1 FMN1 FMNL2 FNBP1L FNDC3A FNDC3B FNIP1 FOSB FOSL1 FOSL2 FOXJ2 FOXO1 FOXP1 FOXQ1 FRAT2 FRMD4B FRMD5 FRMD6 FST FUNDC2 FUT9 FXR1 FYCO1 FZD7 FZD8 G0S2 G2E3 GAB2 GABARAPL2 GABRA1 GALE GALNT15 GALNT3 GAS7 GATAD2A GCC2 GCH1 GDF11 GDPD5 GFI1 GFPT2 GIPC1 GIT1 GIT2 GK GLCE GLIPR2 GLIS3 GLRX5 GNAQ GNB2 GNB5 GNG12 GNG5 GNPTAB GOLGA3 GOLGA4 GOLPH3L GPM6A GPRASP1 GPRC5A GPRIN3 GPSM3 GPX7 GRAMD1B GRAMD2B GRB7 GREB1 GREM2 GSTM5 GXYLT1 H1-0 H3-3A H3-3B HABP4 HADHB HAL HBEGF HDAC4 HDAC7 HDDC3 HEATR1 HECTD4 HECW2 HEG1 HELLS HERC2 HERC3 HERPUD1 HES1 HGF HIF1AN HILPDA HIP1 HIPK1 HIPK2 HIVEP1 HIVEP2 HK2 HMCN1 HNRNPA1 HOMER1 HOXA9 HOXD4 HS3ST1 HS3ST3B1 HSF2 HSPA4L HSPBAP1 HSPD1 HSPE1 HYCC2 IER5L IFNG IFT80 IGF1 IGF1R IGF2BP2 IGF2BP3 IGF2R IGFBP5 IGSF10 IKZF4 IL15RA IL7R INHBA INPP5D INSIG1 INSR INTS6 IRF1 IRS2 IRX5 ITGA4 ITGA5 ITGA8 ITGB1 ITK ITPRIPL2 ITSN2 IVNS1ABP JAG1 JMJD1C JMY KALRN KAT6A KAT6B KATNB1 KAZN KBTBD7 KCNJ15 KCNK3 KCNN4 KCTD13 KCTD17 KCTD7 KDELR2 KDM3B KDM5B KIF13A KIF21A KIF23 KIF3B KIFAP3 KIT KLF11 KLF7 KLF8 KLHL11 KLHL15 KLHL7 KLHL9 KMT2A KMT2C KMT2D KTN1 L1CAM L3MBTL3 LAMC1 LAMP2 LAMTOR1 LAMTOR4 LAPTM4A LATS2 LBH LCOR LCORL LCP2 LDAF1 LEF1 LFNG LGALSL LGR4 LHFPL2 LHX8 LIFR LIMA1 LIMD2 LIMS2 LIN52 LITAF LMOD1 LMTK1 LNX2 LONRF3 LOX LPCAT1 LRIG1 LRIG3 LRP1 LRP8 LRRC28 LRRC8A LRRC8B LRRK2 LRRN1 LTB LTBP1 LTBP4 LURAP1L LUZP1 LYRM1 MAB21L1 MACF1 MAF MAL2 MALT1 MAML3 MAN2A1 MAP1A MAP2K1 MAP3K1 MAP3K12 MAP3K2 MAP3K4 MAP3K8 MAP4 MAP4K3 MAPK6 MAPKBP1 MARCKS MARK1 MARK2 MAST3 MATN2 MAU2 MBD5 MBNL1 MBNL2 MBOAT2 MCAM MCC MDFIC MECOM MED13 MED28 MED6 MED8 MED9 MEIS1 MEIS2 MET METTL9 MFAP3L MFNG MGA MGAT4B MGP MIA3 MICAL2 MICAL3 MID1IP1 MID2 MIER2 MIF4GD MINPP1 MITF MLLT3 MMD MMGT1 MMP14 MMP15 MMP19 MPEG1 MPP1 MPP7 MPRIP MPST MRFAP1 MRPL17 MRPL43 MRPL49 MRPS18B MSN MTCL2 MTFR1L MTMR12 MTMR6 MTX1 MTX3 MYADM MYCBP2 MYL12A MYL6 MYLIP MYLK MYLK4 MYO10 MYO1D MYO1E MYO5A MYO5B MYO9A MYZAP NAA20 NABP1 NADK2 NAGK NAMPT NAV3 NBEA NBEAL1 NCOA2 NCS1 NDFIP2 NDRG1 NDUFA11 NDUFB4 NDUFS4 NEBL NEURL1B NFAT5 NFE2L1 NFIB NFIL3 NFRKB NHERF1 NID1 NIPBL NLGN2 NLRC5 NME1 NOTCH1 NOVA1 NOVA2 NPAT NR1D2 NR2C2 NR2F2 NR2F6 NR3C2 NRBP1 NRF1 NRGN NRM NRP2 NSG1 NTN4 NUAK1 NUDT16L1 NUDT4 NUMB NUP160 NUP35 NUS1 NXF1 NXPE3 NYNRIN OAF OAZ2 OCEL1 OCLN OLFML3 ORMDL1 OSBPL1A OSBPL6 OSM OSMR OSTC OSTF1 PAK4 PALD1 PALLD PAM PAN3 PANK3 PAPOLG PAPPA PARD6B PATL1 PAX5 PBX1 PCDH1 PCDH17 PCDH19 PCDH7 PCF11 PCGF5 PCSK5 PDCD1LG2 PDCD4 PDCD6 PDE3A PDE3B PDE4A PDE4B PDE4D PDE5A PDE7A PDE7B PDGFA PDGFD PDGFRA PDPN PDXDC1 PDZD2 PEAK1 PEF1 PEG10 PER2 PEX11B PFKFB3 PFKM PFN1 PFN2 PGAM1 PGF PHACTR2 PHACTR4 PHB1 PHF13 PHIP PHLDA3 PHLDB1 PHTF2 PIAS2 PICALM PIEZO1 PIEZO2 PIGA PIK3AP1 PIK3C2A PIK3R3 PIKFYVE PJA2 PKP4 PLAGL1 PLAU PLCB1 PLCG1 PLCL2 PLD1 PLEKHB2 PLEKHH2 PLEKHM1 PLK3 PLXDC2 PLXNA2 PLXNA4 PLXNC1 PLXND1 PMEPA1 PODXL POLDIP2 POLR3G POP4 POU2F1 POU2F2 PPARGC1A PPARGC1B PPFIA1 PPFIBP1 PPIB PPIF PPM1G PPP1CA PPP1R10 PPP1R18 PPP1R9A PPP2R3A PPP6R2 PPTC7 PRDM1 PRDM15 PRDM16 PRELP PRICKLE2 PRKAA2 PRKAR2A PRKAR2B PRKCA PRKCB PRKCI PRKG1 PRLR PROX1 PRP4K PRR14L PRR7 PRRC2C PRUNE2 PSEN2 PSMA1 PSMA2 PSMB5 PTAFR PTAR1 PTGR3 PTP4A1 PTP4A3 PTPN18 PTPN22 PTPRG PTPRJ PTPRM PTPRR PTS QSER1 RAB11FIP2 RAB11FIP5 RAB30 RAB34 RAB43 RAB4B RAB6B RAB8B RABEPK RABGAP1L RABGEF1 RAD51 RAD54L2 RALGDS RALGPS2 RAN RAP2A RAP2B RAPGEF2 RAPGEF5 RARG RASAL2 RASD1 RASL11B RASSF2 RB1 RB1CC1 RBBP6 RBM47 RBMS1 RBPJ RBPMS2 RC3H1 RCC2 RCE1 RCHY1 RDX REEP5 RER1 REV3L RFTN1 RFX3 RGL1 RGS1 RGS16 RHEB RHOA RHOBTB1 RHOC RLIM RND3 RNF138 RNF144B RNF150 RNF157 RNF217 RNF7 RNH1 ROBO1 ROCK2 RORA RPGRIP1L RPS15 RRAGD RRP7A RTN3 RTN4 RTN4RL1 RUFY2 RUNDC3B SACK1F SACS SALL1 SAMD12 SAR1B SASH1 SATB1 SBF2 SCAMP3 SCG2 SCN1B SCP2 SDC1 SDCBP SDF2 SEC11A SEC61B SEMA3A SEMA5A SEMA7A SENP5 SERAC1 SERP1 SERTAD3 SESTD1 SETBP1 SETD1A SETD2 SGIP1 SGK1 SGMS2 SH2D3C SH3BGRL3 SH3BP4 SH3D19 SH3PXD2A SH3PXD2B SHC4 SHISA4 SHISA5 SHROOM2 SIK1 SIK2 SIN3B SKIL SLAIN1 SLAMF6 SLC10A3 SLC12A2 SLC12A6 SLC16A12 SLC16A2 SLC16A3 SLC16A6 SLC16A9 SLC17A7 SLC24A3 SLC25A35 SLC2A3 SLC30A1 SLC30A9 SLC35A1 SLC35A4 SLC35B3 SLC35F3 SLC38A2 SLC39A10 SLC44A2 SLC4A4 SLC50A1 SLC6A6 SLC6A8 SLC7A1 SLC7A2 SLC7A8 SLC8A1 SLCO3A1 SLIT2 SLITRK4 SMAD1 SMAD5 SMAD6 SMAD9 SMARCA5 SMCR8 SMIM12 SMIM14 SMIM3 SMOC2 SMPD3 SMURF2 SNAI2 SNCG SNN SNRK SNX15 SNX17 SNX29 SNX3 SNX30 SNX33 SOCS2 SOCS3 SORBS1 SORL1 SORT1 SOS1 SOWAHC SOX7 SP1 SP4 SPAG7 SPAG9 SPARC SPATA2 SPATS2 SPATS2L SPCS2 SPECC1L SPEN SPHK2 SPIRE1 SPRED1 SPRED2 SPRED3 SPRY4 SPTAN1 SPTSSA SQSTM1 SRGAP1 SRGAP2 SRI SRRD SRRM2 SRSF9 ST8SIA4 STAG1 STAG2 STK24 STK35 STK4 STMN1 STON2 STOX2 STRBP STT3A STX2 SUCO SUMO1 SUMO2 SUV39H1 SWAP70 SYAP1 SYDE1 SYDE2 SYN3 SYNE1 SYNE2 SYNPO2 SYNRG TAB3 TAF10 TAF4B TAGLN2 TANC1 TARBP1 TBC1D2B TBC1D8B TBX2 TBX21 TCEANC2 TCF4 TCF7 TCF7L2 TEAD1 TELO2 TENM3 TEX30 TFCP2L1 TGFB2 TGFBI TGFBR1 TGFBR3 TGIF1 THBD THBS1 THBS2 THSD4 THSD7A TIGD2 TIMM17A TIMM17B TIMP3 TJP1 TLCD3A TLE4 TLN2 TLR3 TMCC3 TMED2 TMED9 TMEM108 TMEM120B TMEM129 TMEM134 TMEM158 TMEM218 TMEM243 TMEM245 TMEM59 TMEM86A TMF1 TMOD1 TMOD2 TMPRSS2 TMSB4X TMTC1 TMTC3 TMUB2 TNFAIP1 TNFRSF19 TNFSF13B TNKS TNKS2 TNRC6A TNS1 TNS3 TOB1 TOMM22 TOP1 TOR2A TPD52 TPM1 TPT1 TRABD2B TRAF3 TRAPPC4 TRAPPC6B TRIAP1 TRIB2 TRIM2 TRIM23 TRIM37 TRIP11 TSC22D1 TSC22D3 TSFM TSPAN12 TSPAN18 TSPAN4 TSPAN6 TSPAN9 TSR1 TTC9 TTLL4 TUBA1A TUBB6 TXLNA TXN2 TXNRD1 UBASH3A UBE2E2 UBE2E3 UBE2M UBE2N UBOX5 UBR5 UBTD1 UBTD2 UCK2 UGCG UNC13A UNC50 UNC93B1 UQCRQ USP24 USP31 USP33 USP48 USP53 USP7 UTRN VAMP1 VAMP3 VAMP8 VANGL1 VAPA VASP VEGFA VGLL3 VMP1 VPS13B VPS37B VSIG10 WASL WDFY3 WWC1 WWC2 WWP1 XIAP XPNPEP1 XRN1 YES1 YIPF4 YPEL2 YTHDC1 YWHAQ ZBTB10 ZBTB16 ZBTB18 ZBTB20 ZBTB41 ZBTB46 ZC3H11A ZC3H12C ZC3H4 ZCCHC14 ZCCHC24 ZCCHC3 ZEB1 ZEB2 ZFAND5 ZFC3H1 ZFHX3 ZFHX4 ZFYVE21 ZFYVE26 ZHX3 ZKSCAN8 ZMAT5

Column: 41467_2026_68737_MOESM10_ESM.csv--mRNA
Genes (176): ACVR1C ANK3 ARAP2 ARFIP1 ARHGAP19 ARK2C BAZ1A BCL11B CABP1 CCDC117 CD28 CDC42SE1 CEBPA CEBPD CFL2 CHIC1 CHRD CHRM2 CITED2 CLIC5 CLIP3 CMPK1 COL1A1 CTDSPL CTHRC1 CTIF CTNND1 CXCL10 CYRIB DCUN1D4 DGAT2 DLL1 DMPK DNAJC16 DOCK4 DSC2 DUSP22 DUSP4 EGLN3 ENTPD6 EOMES EXOC5 EYA1 EYA4 FAM171B FBXO30 FLRT2 FLT1 FNBP1L FNIP2 FSTL1 FZD7 G3BP1 GFPT2 GLIPR2 GLIS2 GLRX GMFB GNG2 GPR85 GRAMD1C GSN H2AX HP ICOS IFNG IKZF5 IL7R INSM1 IPCEF1 JAM2 KCNK2 KLF4 LGR4 LIF MAP3K9 MED12L MEIS1 MFAP3 MKX MLF2 MTMR12 MXD1 MYADM MYB MYO5B NARF NDRG2 NHSL2 NIBAN2 NKIRAS2 NRG1 NRP1 NRP2 NTN1 NUP210 NUS1 OAF PAPOLG PARD3B PCDH17 PCYT1B PDCD10 PDCD1LG2 PDIK1L PDK4 PDRG1 PGF PHLDA3 PLD1 PLEKHA1 PLS1 PLXND1 PPP3R1 PRKAA1 PTPRG PTPRK PTPRZ1 RAB11FIP1 RARB RASGEF1A RBM47 RELN RHOT1 RNF7 RPE RRAGD RUNX1 RUNX2 SATB1 SCAMP5 SDF2 SDF2L1 SEC61B SEMA3A SESTD1 SGK3 SGMS2 SHC4 SLC25A23 SLC30A1 SLC6A9 SLC7A11 SLC7A2 SORD SPNS1 SPTLC1 SRGAP1 SSX2IP STK4 SYN3 TACC2 TAGAP TAT TBC1D30 TBC1D7 TBL1XR1 TGFB2 THBS1 TIMP3 TMEM134 TMEM170B TNFSF11 TOB2 TOR3A TSKU TSPAN9 UBE2Q2 UBFD1 UNC50 VEGFA VKORC1L1 WDFY3 WDR20 WNT9A YIPF4

Column: 41467_2026_68737_MOESM14_ESM.xlsx-Fig7e_heatmap-mRNA; 41467_2026_68737_MOESM14_ESM.xlsx-Fig7e_barplot-mRNA
Genes (41): ASPA ATG9B BMX COL1A1 COL24A1 EGLN3 EPHA5 EXOC5 EYA1 FAM169A FBXW7 GREB1 HAPLN1 HAS2 HP IL1RAPL1 JAM2 LGR4 MARCKS MED12L NRP2 PCDH17 PCSK5 PDE3B PDE7A PKIA PPP1R16B PTPRM SCN1A SCN4B SH3RF3 SHC4 SIK1 SLC7A11 STAC2 SYNGR1 TNFSF11 VAT1L WDR82 XKR6 YIPF4
